Gene lists read by software from the paper's tables and supplementary files (Rummagene). Names were converted to human gene symbols, whatever the organism studied; row order is not kept.

Genes (89): ABCD1, ABHD12, ALS2, ANG, ANXA11, ARHGEF28, ATL1, ATXN1, ATXN2, BSCL2, CCNF, CFAP410, CHCHD10, CHGB, CHMP2B, CHRM1, CHRNA4, CRYM, DAO, DCTN1, DPP6, ELP3, ERBB4, EWSR1, FGGY, FIG4, FUS, GBE1, GLE1, GLT8D1, GRN, HEXA, HFE, HNRNPA1, HNRNPA2B1, HNRNPD, HSPD1, ITPR2, KIF5A, LMNB1, LUM, MAPT, MATR3, MFN2, MOBP, NEFH, NEK1, OPTN, PARK7, PFN1, PMP22, PON1, PON2, PON3, PRF1, PRPH, PRPH2, PSEN1, REEP1, SETX, SIGMAR1, SLC52A2, SLC52A3, SMN1, SMN2, SOD1, SPART, SPAST, SPG11, SQSTM1, SRCAP, SS18L1, STMN2, TAF15, TARDBP, TBK1, TFG, TIA1, TREM2, TRPM7, TUBA4A, UBQLN2, UNC13A, VAPB, VCP, VEGFA, VPS54, VRK1, WASHC5
Column: v319.xml-Table_2-Gene

Genes (91): ABCD1, ABHD12, ALS2, ANG, ANXA11, ARHGEF28, ATL1, ATXN1, ATXN2, BSCL2, C9orf72, CCNF, CFAP410, CHCHD10, CHGB, CHMP2B, CHRM1, CHRNA4, CRYM, DAO, DCTN1, DPP6, ELP3, ERBB4, ERGIC1, EWSR1, FGGY, FIG4, FUS, GBE1, GLE1, GLT8D1, GRN, HEXA, HFE, HNRNPA1, HNRNPA2B1, HNRNPD, HSPD1, ITPR2, KIF5A, LMNB1, LUM, MAPT, MATR3, MFN2, MOBP, NEFH, NEK1, OPTN, PARK7, PFN1, PMP22, PON1, PON2, PON3, PRF1, PRPH, PRPH2, PSEN1, REEP1, SETX, SIGMAR1, SLC52A2, SLC52A3, SMN1, SMN2, SOD1, SPART, SPAST, SPG11, SQSTM1, SRCAP, SS18L1, STMN2, TAF15, TARDBP, TBK1, TFG, TIA1, TREM2, TRPM7, TUBA4A, UBQLN2, UNC13A, VAPB, VCP, VEGFA, VPS54, VRK1, WASHC5
Column: v319.xml-Table_3-Gene

Paper: PMC10359019
